Paper: PMC4065264 (part 1 of 4)
Source: Rummagene, which extracts columns of genes from supplementary tables. Genes are given as human symbols even where the study used another organism, and not in the table's order.

Column: supp_g3.113.009936_TableS5.xls-Up-regulated_genes_MIM-Ensemble_human_ID
Caption: Supporting Information
Genes (1719): ZNF276, IRS2, LSMEM1, H2AC6, GPR31, MANF, ABTB1, PPARD, OPTN, CBX7, STRIP1, PIAS2, NACC2, GSE1, PAN3, TNFSF9, ACOD1, LCP2, SAFB2, HIVEP2, ICAM2, TAPBPL, MARCHF1, SPTLC2, CDHR5, SLC16A3, SNAP29, IL6R, ARHGAP9, MAPKAPK2, SENP7, MX2, ITPRID2, LFNG, PRKCE, MMP25, ANKRD28, KDM4A, PSMB9, WDR45, C3, KMO, DHRS3, NAB1, G0S2, SLC8B1, PPP1R3B, TASL, LTF, R3HCC1L, SLC6A9, HSH2D, ATF4, CD55, GK5, MAP2K3, MBOAT7, TENT2, EMILIN2, TNIK, IFI35, PRSS36, UBR1, CD69, H3-5, FNBP1, ICAM5, RPS9, ARRDC4, FSCN1, VPS37A, AXDND1, DYNLT4, PTPN6, RHOH, TRAF1, IL18R1, HIRA, GNG4, NFIX, AKNA, HLA-DRA, CTDSP1, SLC1A5, SSH2, BIRC3, C1RL, SLIT3, OSBPL2, HCK, COTL1, TANK, GLYR1, ITPKB, IFIT5, WDR77, PRKAA1, IFNAR2, CDC42EP4, ARHGEF1, EGR2, NLRC5, SLC38A2, SLC39A13, ADNP2, ENKUR, NCF1, RAB37, TNS3, KMT5B, ELOVL5, P2RY13, VASP, MED14, LRP4, PHF12, ARL4C, HHEX, FEM1C, STRA8, UBR4, ARAP3, CCR5, PNPT1, SH3TC1, PRR14L, NLK, FRAT1, HRH2, BCL2L12, NXF1, AGAP2, RELB, MX1, LSP1, FTSJ3, HERPUD1, KDM5C, TFB1M, MYBPH, SLC25A19, DIP2B, RFFL, PTPN2, TBC1D14, TARM1, BATF, SLC6A2, TNFRSF18, MAX, PSTPIP1, ZBTB49, DAAM2, RBM27, SHROOM4, PSMC3IP, SLCO4C1, MAFB, SEZ6, CD48, SMURF1, STOM, PCIF1, KLF4, EDEM1, NFIL3, PTPRC, WDR55, DNAJB12, SRF, HERC6, ATG16L2, BIN2, GAB3, ABI1, UBE2L6, PRDM2, ASS1, MAEA, TLR2, ATP7A, DDX39B, TLE3, FAM3B, FLT1, IL7R, HMGCR, ZFAND3, STEAP3, P2RY8, TEKTIP1, TG, GMEB1, MLKL, CDS2, RFX1, GALC, TPM4, PHLDB1, TNS2, MYD88, ADGRE5, NOTCH3, ADCY4, MXD4, NOTCH1, ADA2, MAPKAPK3, IFNAR1, TGIF1, CREB1, CD274, NSD3, ARC, GLIPR1, RC3H2, SNX10, ITGAV, DAGLB, TSC22D3, CCNJL, DCAF11, PARD3, TIRAP, MBP, TLE1, RBBP6, STK38L, TNFRSF8, RAB8B, SLC45A4, ABTB2, CD101, CHST11, ADGRE3, NEK6, STAT4, RNGTT, CMTR1, PLEKHG3, RHBDD1, CMIP, CSF2RA, LTBR, A2M, KCND1, SEMA4A, NIBAN3, TCN1, NIPBL, IL2RB, GTPBP1, ZNF507, NLRC4, NAB2, PTGS2, PELP1, UPK3B, GRAMD1C, GPR87, B4GALT5, FOXRED1, TMEM158, NR4A2, SFN, STEAP4, MST1R, CASS4, MED15, AFF1, STX11, SYTL3, SH2D3C, CRLF2, EEIG1, CYRIA, ELF4, IL18, CEP350, PDE7A, INHBA, MEF2D, RASA3, PRODH, RASSF2, ABCA6, SLC25A16, TMEM140, DCAF12, PREX1, NUP98, C5AR1, SLC13A3, GMEB2, TREX1, ELAPOR1, PARP12, FAM167B, ISG20, SESN2, NCLN, JOSD1, CD5, RAP1GAP, GTPBP4, DDX5, MAML3, FOSB, KLF10, DNAJC1, TATDN2, ATAD1, POLR1F, TSPAN31, MPZL1, TAL1, ITM2C, FITM1, RNASE10, HLX, FMR1, CXCR4, H1-2, SERPIND1, MOCS1, GCH1, HECA, PARP10, IL6, CMPK2, RASSF1, REXO1, HSD11B1, RIC1, TAPT1, DDI2, RELA, CSRNP2, PPTC7, SUSD6, WLS, PDE2A, UAP1, NABP1, CD74, RNF122, ARHGEF6, TENT5A, BAZ2A, ILRUN, SNAI1, INPP4A, GRAMD4, HMGCS1, CYTH1, UBALD2, FDFT1, BTBD19, MFSD6, MECP2, CD82, DGKD, ZNF292, CHLSN, PRKCQ, ZBED6, LRRC63, PLLP, ST6GALNAC4, GPR171, RHBDF2, FOSL2, FGL2, MEGF9, ANTXR2, STAT6, NHSL2, HIVEP1, PM20D2, FNIP2, PPP1R15B, NOS2, NUMB, SEC24B, FOXS1, TNFAIP3, MED30, PLAU, CA5B, ARHGAP15, SH2D1B, SUSD3, DLL1, DOCK9, HIP1R, ACTA2, MAN2A2, POLB, CHIC2, C3AR1, CD244, KLF6, RIPK1, STK10, MAOA, MARCHF7, DKC1, SOX15, USP35, OAS2, SMIM3, KLHDC4, RETREG3, ZBP1, GARIN4, MARK3, CYBB, RSPRY1, TRIM35, IL18RAP, MIDN, GALNT11, CDADC1, ICAM4, PARP11, REC8, TAGLN2, PARP14, STK17B, NR4A3, PLCG2, TRPM5, ZNF628, OSGEP, MAP1B, VNN2, SENP2, TMEM88, IRAK2, DDX39A, RIOK3, BCL2L11, PIAS3, OCSTAMP, SF3B1, NFKB2, KIF11, SIRPB2, PTPRG, SUSD2, SLC44A2, ZNF143, SLAMF1, FLCN, SLC20A1, KYNU, ABTB3, SDSL, TBC1D8, CCR6, LNPEP, ARB2A, ITGA2B, SPRED2, DRAXIN, KPNA1, GGT5, SLC26A6, ZBTB17, S1PR1, SKIL, SPRY1, CEP83, ATP11B, SIK3, STOML3, RNF19B, NFKBID, FRAT2, ARHGAP31, GRTP1, ELF1, ZNF703, CCNL2, CLIC4, PHC2, PLEK, DCUN1D3, ERO1B, ZNF503, NINJ1, STAT5B, ARL5B, RAMP2, TTYH2, TAF5L, HIF1A, DOP1B, TAF2, F5, MTMR7, SERPING1, PQBP1, SEMA7A, KDM6B, BRAF, SLC46A2, CCM2L, TMEM156, TBC1D2B, CDKN2AIP, TUT7, SH3PXD2B, CIITA, RFLNB, AGTRAP, MAPK6, ID1, TP53I11, VGF, CRLF3, NUB1, TIAM2, DKK4, NCOA5, RAB3D, N4BP3, CA9, CDR2, LOC400499, EHD1, EP300, NAIF1, SLC25A37, DYSF, COXFA4L3, RRP8, CD1E, FBXO38, RALGDS, SLAMF8, GNAT2, CREBL2, NAPRT, ITPRIPL2, FRMD4A, SAMSN1, JAK3, KLF16, CMYA5, DCBLD1, RUFY4, HECW2, IL17RC, TIAM1, SEPTIN5, TXNDC16, ATP13A2, ZC3H12A, RELT, PIK3CG, RNF166, ALCAM, RIGI, SNAPC1, TNIP3, GRK2, S100A12, CLEC4E, EREG, SERPINE1, CD81, SLC1A2, CSNK1G2, ADAP1, PTK2B, TRIB1, FGD2, CCL8, MOB1A, MS4A8, MON1B, CUL4A, PRICKLE3, NAV1, RAPGEF1, PPA1, EZH2, RHBDD2, ZFYVE28, PPM1M, CCR2, SLCO3A1, TMEM229B, BCL6, WWC2, LPCAT2, N4BP1, TNF, CHI3L1, ZNF236, INO80, PCYT1A, NABP2, SLC71A1, VEGFC, ITGB7, MTNAP1, CLIP1, NFKBIB, ADORA2B, PRDM1, PLEKHF2, FCER1G, AVIL, FFAR2, IER2, BCR, ECE1, OTUD4, PPP1R15A, IFRD1, IL17C, GSN, ALKBH1, RAPGEF6, GPR84, ETV3, MMRN2, SARS1, CHERP, NDFIP2, ZMIZ2, SIPA1L1, CALCOCO2, ADAM17, RAB11FIP1, ADCY7, JAML, ANKRD22, CPSF7, NLRP12, NMB, PSPC1, SPRYD3, MPHOSPH8, NFE2, NEMP2, FXYD5, FGFR1OP2, TLR4, CYP51A1, DHX8, RXFP4, ITGAL, TET3, TRIR, SHFL, ZEB2, HDAC4, KMT2C, ZNF408, CXorf65, SH2B3, CD83, FRMD4B, EGR3, IL1A, USPL1, PGS1, OGFR, NR1H2, IL4R, PRR5L, SDC3, TMC6, RYBP, KCNJ2, RAB8A, PRKCB, GDPD1, KCNK9, PARP3, BAZ1A, GPBAR1, TNFSF8, DENND5A, PDLIM7, RBPJ, HEATR5B, SMPDL3B, LAMB3, MLXIP, GJB2, ARHGAP45, IL10, CXCL8, SPI1, CC2D2A, HERC1, UBE2B, HEG1, ACTB, ADAMDEC1, GUCD1, PELI1, PLXNA4, CNOT6L, ZSWIM7, SHISA5, BAG2, ZC3H13, IFI44, OLFM4, HS6ST1, RIPK3, JUN, PTAFR, MAP4K1, NUP210, WTAP, TTC39C, S100B, TESC, NUSAP1, ARHGAP35, OSM, FAM110A, GOLGA7, SMPDL3A, CD163, SAMD4B, RAF1, PRRC2C, IL12B, EOGT, HCLS1, RIN2, DGAT2, CYTH4, DVL2, ZNF263, MKNK1, COPZ1, WASHC4, TNIP2, NFAT5, PHACTR2, SIDT2, PTPRE, SMAD7, HES4, CYP27B1, STOML1, AFF4, AIF1, PRR5, STAT5A, CREM, GPR132, SNX20, SNRK, CLEC10A, IGSF8, RNF24, EHD4, ZSWIM4, MORC3, IL1R1, ITGAD, SAG, IRF9, DXO, TCIRG1, RGS2, ABCA10, ADAMTS8, MIER3, SLC2A6, CSGALNACT2, PKNOX1, H2AJ, GPX3, PIM1, FYB1, CLEC5A, IDO1, TNFSF10, LAT2, ARID5A, KIAA1191, CD80, LIPM, TP53INP2, GPAT4, LY86, DEDD2, NAPSA, IKZF5, TMEM164, GADD45G, WSB1, SH3BGRL, NOD1, FUT4, AGER, ZNFX1, SLC16A6, FAM229A, FAM8A1, MARCHF6, FCRL5, PML, TRIM21, ZBTB21, DNM2, BST1, SCUBE3, ZBED1, ARRDC2, CREBBP, IRF1, RUNX3, NSMCE2, RGS10, QKI, DAXX, SLC39A8, RGS14, GRAMD1A, ENPP2, ANXA3, HK2, RESF1, RNF144B, PSMB8, STK3, LENG8, P2RY6, STX1B, PTPRJ, SLA, RAB31, CACTIN, ACSL4, STAT1, C12orf75, ITGA5, GZF1, ELK3, SLC2A1, ICAM3, SOCS3, KLHL22, JAK1, NAIP, ARL4A, TNFRSF1A, GRB2, HBEGF, SDC4, DNASE1L1, AKIRIN2, FNBP4, ARHGEF2, IFIT1, KDM5A, SRRM2, NAXD, LRCH4, POR, ASRGL1, SPHK1, PTPN22, SLC22A1, LIPE, INKA1, RNF114, ALPK1, SMCR8, NOD2, PLEKHA4, DNHD1, CCDC136, CNN2, ADAM8, CABYR, MOB3C, CLEC4F, TMEM119, TCF7L2, TESK1, TNIP1, SP2, PLAUR, B4GALT4, CYP2W1, MYCBP2, TFPI2, GAB4, RASGRP4, DEPDC5, PIK3AP1, E2F2, TIMP1, HLA-DQB2, AP5Z1, HDAC11, UBE2J2, STEAP2, CBLIF, MFNG, SLC8A1, PLEKHG6, GPCPD1, SKAP2, ZNF296, USP24, SPATA13, PTPN9, EDN1, XRN2, IL1R2, HSPA6, LYN, IGFBP6, U2AF1L4, TBXAS1, METRNL, CYP2S1, USP42, IL1RN, NMI, ITPR2, PTPN1, ATXN7L3, MEF2A, ADORA2A, QRICH2, ADGRE1, RSAD2, PDCD1, ACVR2B, LITAF, MAP3K2, SLC22A13, LPIN2, ST3GAL3, TSSC4, LYSMD1, C21orf91, ISG20L2, IL16, ARF6, IL1B, TNFAIP6, KMT5C, BRD1, GPR65, TRAF2, B4GALT6, LRP10, TGFBI, IL17REL, CD53, ABCA3, CDKN2D, ZNF473, IL15RA, CSF1, DUSP2, PPRC1, EIF1, KCTD12, DOK3, TNFAIP2, ABCA1, XKR8, TRANK1, FAM13B, IER5, KSR1, CCDC186, PDCL, EIF4E3, IFIH1, FMNL3, DENND3, GAPT, BCAR1, PARM1, TIFA, BCL2L15, FREM1, CRISPLD2, HSD17B1, MS4A3, NRDE2, AMPD2, OTOA, SOCS1, HPSE, ATF3, ITGA9, NFKBIA, VEGFA, TBC1D9, MAFG, NHERF1, PPP1R16B, DAPP1, ZNF668, CYLD, OAF, GRIPAP1, S100A9, IL22RA2, ASXL1, SEMA4B, ZFAT, ATXN1, XCR1, FOXJ2, CLCN7, C19orf38, BACH2, ZFAND2A, CSF3R, PWP2, BATF2, VWA3B, GNAL, REM2, SWT1, THBD, ALAS1, COP1, ALPL, PLXNA1, JUNB, KLF7, TRIM38, SLC35E1, BCAR3, TAB2, LMNB1, CDKN1A, PAM, NECTIN2, FBXL5, XRN1, PPM1D, CD300A, ATAD2B, RILPL2, OTULINL, GDI1, THOC2, HAS1, TARS1, DRAM1, ARHGEF11, EIF2AK2, ETS2, IL23A, PKD2L2, TLNRD1, STAT2, ERF, SREBF2, IER3, FBRS, ARID5B, WDR4, P2RY14, IER5L, SLC46A3, UBTD1, IPMK, PDXK, PDE4B, NCF4, AGO2, POLR2A, ELL, EPB41L2, TASOR2, LPAR3, HSPA5, ENTPD1, IKBKB, ATXN7, LIG4, FGR, TAGAP, KMT2E, MTMR3, CCDC69, VCAN, LRRK2, FXR2, TSPAN14, DUSP1, SLC44A3, CHST15, CD37, RMC1, MAP3K8, CSRNP1, CD40, GRK6, SDCBP, CCR3, ATP1A1, BHLHE40, PIH1D1, CAPN2, UBA7, LTB, RASA2, ADAM19, LGR6, TAMALIN, PLBD1, GPR141, FLVCR1, GDA, PDP1, CFLAR, P2RY2, ABHD13, RNF13, RGCC, FDPS, B3GNT3, DUSP16, CFAP69, MIER2, AMPD3, ARID3B, C11orf42, FRY, NFAM1, CD47, JMJD1C, FGD3, IL1RAP, CXCL13, FNIP1, PCF11, XDH, SMG9, TAP1, RXRA, IFNGR2, ANKRD33B, SRRD, OSCAR, UGGT1, VAV1, MOB3A, ZNF839, IL27, FLT4, ATP10B, PNRC1, GPBP1, MEFV, PTGER2, OSCP1, SELL, MAP4K4, ADCY6, UGCG, BTG3, NF1, PLB1, CLK3, CASP7, TIPARP, SLC24A3, LIMD2, RIPK2, TRAF3, CSF3, RASGEF1B, MARCHF3, ISG15, PSEN1, NLGN3, TYK2, MED12L, MDM2, TMPRSS2, APOBR, CRKL, SLC7A5, CLK4, COQ10B, SLC16A7, ARID4A, CDA, BRWD3, HOPX, HTR7, APRT, RND1, MALT1, MCTP2, PRKCD, FAS, DDX17, CDC6, SLC10A1, GTF2B, EGR1, DIXDC1, SCNN1D, HIVEP3, RBCK1, TGM3, CDK17, PPP2R5A, LONRF3, LTB4R, MOV10, BTAF1, SENP3, RNF149, TSPAN2, VDR, DOCK4, FUS, IRAK3, UQCC4, SYNE1, ZSWIM6, CHRNA10, CNOT11, ZBTB12, BRF2, VMP1, DDX3X, CHD1, NRROS, STK40, WDR7, PPIF, FRYL, ERBIN, TGM2, SLC7A1, ARGLU1, SLCO4A1, ALOX5AP, MED13, CA4, TAPBP, PRAF2, KLRG2, CD72, RYR1, IL12A, SYNE2, TNFSF14, PADI4, BCL2A1, SHE, PLK3, SH2D7, PEAK3, EFHD2, SP3, NPC1, PIK3R4, SPTSSA, PPP1R10, STRA6, ARID3A, PARP9, CREBRF, SETX, ETV6, PRAM1, CD300LB, TRIM56, USP25, SLC25A25, ZDHHC2, ATG16L1, MYSM1, GSAP, DDIT3, WARS1, TSPO, CDKN1B, EMP1, ZBTB44, TSPAN32, ISYNA1, ZYX, GANC, RBM43, SETD5, DENND11, MED13L, INSIG1, IL2RA, AP5B1, EHBP1L1, MIER1, TTR, TNFRSF1B, MED12, FHIP1B, ZFC3H1, STK17A, SDE2, HK3, FHOD1, BACH1, NYX, TMEM198, RFX5, SYNGR2, EPC1, DTX2, GPR146, HLA-DMA, ANKFY1, VSIR, WAS, CORO2A, KLF5, KAT2B, SPATA6, PFKFB4, PIK3R5, INPP1, HM13, STAU1, DUSP11, ZNF614, CCSER1, CNPPD1, IGSF6, USP36, IFIT3, PTMS, FAM241A, GPAT3, LRCH1, CCL20, EMB, CCDC82, F13A1, CCNT1, LAP3, NIN, ZDHHC5, SLC4A7, IRF7, PDP2, TET2, SRGN, RCL1, ELK4, CCDC146, SIGLEC1, PANX1, TUBA4A, WDR37, KAT8, DDIT4, IFIT2, TREML2, CBARP, WDR33, LIF, CYP24A1, SNN, TMEM129, KCNK17, CPB2, TRIM25, MVD, MAP3K5, FCAR, SCN4B, P2RY1, CTDSP2, ADAR, ORAI2, NR4A1, RUBCNL, RICTOR, SKI, LYST, FAM111A, RIPOR3, KAT6A, CLIC5, PBXIP1, PCGF5, DUSP5, HLA-DOA, ATP8B4, SYAP1, IFI27, RARA, HEXIM1, PRKAB1, SLC22A14, TMEM268, TEX2, CBLN3, SELP, STARD8, SRPRA, NAA80, PNKD, PHF1, RNF213, CCNT2, GABARAPL1, UBAP1, ST6GALNAC6, NLRP3, TUFT1, ASH1L, AKAP7, RBKS, BTG2, REL, TP53RK, CCNL1, RAB3GAP1, IL15, FCMR, SLC37A1, TM6SF1, CD38, SH3BP2, DCSTAMP, VAT1L, UPP1, SIRT1, EPG5, NFKB1, PAQR8, HES1, ZFP36, SLC13A5, RASGRP2, MID1IP1, KDM8, SCLY, NFKBIE, SAMD9, INPP5K, ACVRL1, RARG, RNF19A, PLAGL2, ACSL5, HERC5, CD14, SOBP, MARCKSL1, GADD45B, CEP192, MYRFL, RGS16, TMCO6, SYMPK, SLC16A12, ARHGAP4, ANKRD12, ABCA13, FSD2, SRI, MNT, RRAD, KTN1, CCND2, SLC2A9, PBX2, MS4A7, SLC22A3, ERAP2, SYNE3, UBN1, SCARF1, RAP1GAP2, MAD2L2, MCF2L2, FAP, CPD, SNX18, STX6, AKAP13, DENND10, CCRL2, F3, PIM3, SRC, TACC3, ZZEF1, TOP1, RIPOR2, PTX3, PXN, EZH1, ATP2A3, IK, GSDME, FAM107B, KDM7A, IRF2BPL, CAPN14, SBNO2, ATP11A, FCER2, CPNE2, CNOT7, BCL3, PISD, DHX58, STAT3, THEMIS2, CFAP45, SIPA1, CORO6, KIFC3, WHR1, CHD9, PRNP, JAK2, CALM1, ACVR1B, KCNS1, ITFG2, EPSTI1, ESYT2, PNKP, TEC, SIK1, CLK1, NOM1, C1orf159, TMEM150B, RAC1, PPP4C, MAFK, RBM18, SUPT6H, MARK2, CAMK1D, IL13RA1, C16orf54, CHD2, JARID2, EVA1C, P2RY12, IRAK1, BTG1, STARD3, PLEC, IL10RA, FCN2, EFNB1, VCPIP1, NCOR2, ABT1, NUPR1, MCEMP1, USP15, SPSB2, MB21D2, GTF2H1, MOCOS, MIF4GD, FOS, USP34, DTX3L, PXK, IRF2, SLC26A11, HIC1, SH2B2, FBXL3, PSTPIP2, DAZAP2, SRSF5, ZNF598, ZNF335, GBP5, POU2F2, CELSR2, STK4, SLC66A2, OLR1, SLC35E4, CFAP54, ARRB2, IQSEC1, RAB20, NDEL1, SP110, NECAP1, SELPLG, HIP1, CYRIB, MAML2, HYAL2, DMXL2, KHNYN, NIBAN1, RHOG, KCNT1, SEMA4D, SQLE, ZNF655, SUPT4H1, MBOAT1, SAT1, ABCA7, BIRC2, SERTAD1, AOAH, DUSP6, HELZ, MGAM, FLOT2, DNAH17, FAM111B, TDRD7, FMNL1, KLHL8, LAMP1, BATF3, C5AR2, MYLIP, PLAC8, MAFF, ICOSLG, TSFM, RETN, ELMO2, LDLR, LIMK2, AMMECR1, TPPP3, ZNF331, ADGRG3, BEST1, TMBIM1, RUSC1, ZDHHC18, RRP1, XAF1, AEBP2, FYN, RNF41, BID, TIMD4, LRFN1, IL2RG, NFE2L3, ICAM1, ARHGAP27, CHSY1, GPR4, BCOR, S100A8, XPO6, PLXNA2, AGMAT, HYAL1, UPB1, TSR1, NFKBIZ, S1PR4, TRIM8, SLC28A3, IFI44L, CLASRP, TREM1, FBXO40, CD44, EMP3, RAC2, ZC3H12C, CLEC1A, ZMIZ1, CSF2RB, SFMBT1, SCIMP, CCDC88B, IGFLR1, LLGL1, PIAS1, CACHD1, CARS1, ARID4B, PLA2G5, RLF, MREG, R3HDM4, CNP, PRMT2IP, ELN, INPP5D, LRRFIP1, FAM43A, TAF4B, MXD1, STARD9, EVI2B

Column: supp_g3.113.009936_TableS5.xls-Up-regulated_genes_MIM-Gene_ID
Caption: Supporting Information
Genes (1769): STK10, ZNF335, OSGEP, ARID4B, HIC1, FAM111A, LIPE, ZZEF1, GTF2H1, SIRPA, ATP7A, STARD3, PANX1, SLC16A7, FLVCR1, WSB1, LSP1, ARGLU1, CNOT11, TMEM119, PADI4, KAT8, RASGEF1B, RC3H2, DHX8, CARS1, ATF3, OTUD4, FAM3B, IL2RA, DUSP5, SAG, FOXS1, FAP, BATF3, MCTP2, RND1, REC8, BCL2L11, PAM, ZBED6, CD33, TCF7L2, IL1R2, RRP8, TSFM, IL12A, SLC35E4, SEMA4D, GADD45B, P2RY13, ZMIZ1, SLC39A8, KCNJ2, SYNE2, PPAN, ADAM8, RNF41, GDA, ZNF839, MPHOSPH8, BATF, APRT, RNASE10, ICAM1, TEC, N4BP3, MFNG, C1R, CLK4, NFAT5, CDC6, KCNK17, RAC1, SMCR8, MED15, PRNP, CCL4, HSPA5, TGIF1, NDEL1, SEMA4A, IKBKB, ANTXR2, SDSL, SLC2A3, STK17B, STX1B, SMAD7, TGM2, CYP24A1, S1PR1, CDKN1A, IRF9, NHSL2, PGS1, BAZ2A, SOCS1, FBXO40, TIPARP, IFI44L, SELL, C11orf42, FBRS, MORC3, ARF6, HLA-DMB, IL10RA, SERPING1, UBB, JOSD1, CXCL8, ST6GALNAC6, COQ10B, ARID3B, HERPUD1, FBXL5, GSE1, LFNG, MAN2A2, PIM1, APOBEC3A, SNX18, TGM3, CD44, FYN, PAQR8, C5AR2, KLF10, FAM107B, TDRD7, TBC1D8, HIF1A, EGR3, CDK17, IFIH1, GRTP1, PLK3, SHE, IFNGR2, VMP1, HRH2, NUP210, HBEGF, FGL2, PELP1, ENPP2, RXFP4, ABI1, RIOK3, IK, KLHL8, XIAP, NHERF1, TENT5A, MFSD6, HK3, DUSP11, NRROS, NFKB1, ZNF331, SH2D3C, ACVRL1, MYBPH, KMT5C, PIK3AP1, HIVEP1, MB21D2, PNPT1, ISG20L2, RNF13, ADAP1, CD101, RHBDD2, MON1B, CMTR1, MIDN, H2BC21, GRIPAP1, SUSD6, TAL1, TSPAN2, WLS, DCAF12, SELPLG, SH2B3, NUDT3, STX6, HEATR5B, TNIP2, BRD1, NFKBIE, ZNF408, SERINC2, IL2RG, FRMD4B, SERPINE1, GALC, SQOR, TAPBP, HIP1, GPBAR1, TMSB4X, LNPEP, BACH2, IL7R, NFKBIB, WHR1, STOM, NCF1, LYN, CRKL, IL16, TRIM25, PTAFR, DAGLB, DVL2, RASGRP4, CDKN1B, TP53RK, RAP1GAP, TNIP3, AKAP7, SSH2, NABP1, VPS37A, NACC2, FAM8A1, PTPN9, SERPINB4, PPM1M, CXCR4, PSPC1, ALDH3B1, GK5, DUSP6, C3AR1, INPP5D, OSM, RFFL, PHF1, DLL1, SLC1A5, ANKFY1, ARC, ALCAM, CLIC5, FNIP1, TAPT1, STAU1, HSPA1A, WTAP, RNF24, ELMO2, NLK, FOSL2, TBC1D9, CYTH1, IGFBP6, TCIRG1, FAM13B, MAP3K8, ANKRD33B, LIMD2, RHOG, SLC25A19, EZH1, ACVR1B, UBAP1, F3, WDR77, HSH2D, RELB, ORAI2, IRAK1, KPNA1, STX11, ARHGAP45, LRCH4, FREM1, SNX20, CD82, ARHGAP31, GRAMD1A, CD300A, DAZAP2, CYP2W1, ADGRE3, CASP7, GSDME, BAZ1A, TRIM56, SCUBE3, LRP10, HM13, NOM1, DTX2, SRSF5, SETX, OCSTAMP, FMNL3, ADGRG3, FLOT2, KLF7, UQCC4, TIFA, FRAT2, DENND10, SPATA13, STK3, XPO6, ETV6, SEMA7A, CD244, GTF2B, PNKP, PARP12, FAM43A, FNBP1, RUSC1, CNP, SLA, NECAP1, REXO1, CAMK1D, ACTA2, KIFC3, IL2RB, SIPA1L1, PDCD1, HERC5, LDLR, SLC38A2, TAF2, CFD, ELF4, SLC11A2, EP300, KCTD7, WDR45, FCN2, LY86, IL22RA2, POLR2A, IRAK3, HECW2, FYB1, BHLHE40, PPP1R16B, NOD2, FHOD1, MTMR3, SDC3, CD38, PRICKLE3, OAS2, NR4A2, HES4, DGKD, DOP1B, NMI, NUSAP1, ARHGAP27, SPRED2, BATF2, CC2D2A, KMO, CLASRP, IER5, PRDM1, RRAD, EMILIN2, ARID4A, ADCY4, ICAM4, DHRS3, PISD, CYRIB, SH2D1B, TMEM164, PLA2G5, DEDD2, SPRY1, TNFAIP6, IL15RA, RAB31, KLF6, SAT1, HTR7, GARIN4, ZNF143, CORO7, ATXN7L3, KLHDC4, OPTN, FOXJ2, RIPK3, RETN, CD47, SPRYD3, SKAP2, NOTCH3, MED30, NFE2, RIGI, PTK2B, SCIMP, MEGF9, TOP1, MANF, TRIM35, BACH1, ATXN1, CD5, RIPK1, JMJD1C, F5, LIG4, PFKFB4, RIPOR2, TNFSF8, GAB4, KCNK9, WDR4, CSF1, OGFR, CYP3A4, QKI, TBXAS1, LONRF3, SRF, AFF1, SAA1, MAFB, KLHL22, ZNF655, MBP, ZDHHC5, ZBTB12, STRA6, ATP11A, SLC25A25, FHIP1B, CACTIN, GPX3, EHBP1L1, ZNF236, NCOA5, PARD3, B4GALT4, LYSMD3, DGAT2, CREBRF, SLC10A1, PTPRG, LIMK2, LCP2, IL17REL, IL6R, SMG1, ARHGAP9, RIC1, IGSF8, SLC22A3, DUSP1, ZNF628, H2AC6, NAXD, LMNB1, ARHGEF11, CCM2L, ATG16L1, HCLS1, GDPD1, FRY, CXCR2, MAPKAPK2, STAT2, BTG3, ANKRD28, IL1R1, CEP350, EPB41L2, SRPRA, TBC1D2B, AOAH, EVI2B, ATP11B, SLC6A2, FFAR2, CCDC82, TMEM156, SMPDL3A, POU2F2, EREG, DNAJB12, TIMD4, ABCA3, TASOR2, KLF16, DCBLD1, B4GALT5, PPP1R15B, EOGT, KMT2E, SLAMF8, ARHGAP35, PXK, DNHD1, CORO6, ADAR, APOBR, IPMK, ZFAND6, CTDSP2, CDA, TLNRD1, GTPBP4, PARP14, LENG8, PDLIM7, NOD1, ERAP2, EPC1, PPRC1, RBKS, MOCS1, THOC2, ITPRID2, PALM2AKAP2, RAF1, SAFB, C19orf38, HSD11B1, CREB1, GPR171, AIF1, MAP2K3, GPCPD1, SLC4A7, NEK6, PLEKHF2, KIF11, ETV3, ITGB7, ID1, CRTC2, PPP1R10, CCDC69, DNAJC1, CD48, SNRK, SLCO4C1, ZFYVE28, NMB, GNAL, FNBP4, POLR1F, PPP1R15A, RAB11FIP1, TXNDC16, ADAMDEC1, TRAF3, PIK3R5, LGR6, TNF, NUP98, SLC8A1, SEZ6, PTGER2, ZSWIM6, COPZ1, SLC46A2, DDX39A, REM2, TLR4, NEMP2, STAT3, ZNF598, DIXDC1, LCOR, RAB3IP, RGS10, ZNF276, PPTC7, ITPRIPL2, STARD9, ZNFX1, S1PR4, ITPR2, FAS, ARHGEF6, CYP27B1, IL1RN, PRAM1, STK38L, LLGL1, TRPM5, USP24, TNS2, TAGLN2, RUFY4, MBOAT1, SRRD, CEP83, SNAP29, GMEB1, HPSE, PDE7A, HIRA, ABCA13, EPSTI1, MLXIP, CD40, PRMT2IP, TAPBPL, CCDC88B, KDM7A, PPA1, UBA7, NFIL3, SIGLEC1, RIPOR3, SP3, SVIL, AEBP2, MALT1, LAMP1, SHISA5, PLAGL2, CCR6, PRRC2B, FSD2, ZBTB44, CYTH4, PRDM2, LRCH1, DNAJB6, CD14, ERO1B, LIPM, USP34, KHNYN, IER2, HP, ARRDC4, EHD4, TNFSF13B, BEST1, PXN, CDS2, ACSL4, ZBTB49, ZNF263, HEG1, HLA-DQA1, ATP10B, NFAM1, SH3BP2, SNAPC1, IKZF5, ALPL, DDX5, MED13L, TRIM21, LRRK2, GABARAPL1, FCMR, FGFR1OP2, CD69, RAPGEF1, CD55, ADAM17, RANBP2, FNIP2, OAF, SPTLC2, TSPAN14, SDCBP, AP5B1, MBOAT7, MAOA, PREX1, HLA-DOA, IFIT2, SNX10, TREX1, SLC22A14, STRIP1, CCDC146, H2BC3, NLRP12, ATP1A1, TLE1, H2AJ, CCNL1, PLAU, SUPT4H1, MKNK1, GPR141, GBP4, RICTOR, BTG1, ABCA7, PCGF5, CCL8, STAT4, PEAK3, NXF1, AVIL, WWC2, ASS1, TBC1D14, USP35, PML, BIRC3, FTSJ3, NABP2, CD46, SAFB2, A2M, HERC6, IL4R, SPATA6, IRS2, NINJ1, ZNF507, MAPK6, IFRD1, VEGFA, TMC6, ISYNA1, ELN, NIBAN1, ERBIN, ELK4, PRR5L, CMIP, ARL5B, ELK3, GOLGA7, CORO2A, VNN2, ZBTB17, ZNF292, NAPRT, ADNP2, NLRP3, GSAP, NIPBL, SMURF1, SH3BGRL, WDR7, NUMB, MOB3A, FCER2, TESC, IGSF6, TIAM1, SDC4, MTNAP1, GPR4, RNF122, IL10, ACVR2B, MRPS15, LAT, RNF149, EEIG1, CYRIA, SLC26A6, VCAN, STEAP4, CFAP45, VGF, SOCS3, LTB4R, FCGR3A, FXR2, P2RY14, USP36, CYP51A1, RASSF5, B4GALT6, SLC13A3, CXCL13, EIF4E3, GAB3, THBD, SHROOM4, PTMS, S100A8, SLC66A2, PDE2A, CLN3, CPD, CSF3R, SENP3, LPCAT2, TNFRSF1B, CD300LB, RHBDD1, ZNF503, SIK3, BCL6, SLCO4A1, ZEB2, IRF2BPL, PSTPIP1, HNRNPH1, SLC45A4, CREBL2, P2RY2, DUSP16, TGFBI, NR4A3, ICAM5, SLC7A1, SREBF2, PKNOX1, SRRM2, DNASE1L1, LRRFIP1, TNFRSF8, SOX15, PDCL, TG, FOXRED1, FTSJ1, SLC28A3, ARL4A, CLEC5A, ABCA10, MAP4K1, PBX2, DENND11, R3HDM4, CCSER1, PSMB8, IRAK2, WDR33, PPARD, BCL2A1, FLT4, EGR2, PTX3, ZDHHC2, TNFSF14, AFF4, TSSC4, SLC2A6, RNF144B, OLFM4, NLGN3, DDIT4, IRF2, ZFAND2A, NECTIN2, DYNLT1, SPI1, PLAUR, IQSEC1, CREBBP, CCNL2, CPSF7, WARS1, DENND3, CCNT1, KLF5, TLR2, CRLF3, ZNF473, TREM1, ABT1, MIF4GD, F13A1, DNAJB1, N4BP1, TMEM129, UBTD1, DXO, NSMCE2, RASA2, NIBAN3, BIN2, RSPRY1, BTBD19, RASSF1, DENND5A, PRKCE, UPB1, TMPRSS2, HMGCS1, ITGAL, CSF2RA, NCOA1, RAP1GAP2, KCND1, BRWD3, IFITM2, ELL, PCF11, PRRC2C, PLXNA4, SYMPK, MAFK, HHEX, E2F2, SLC2A9, DIP2B, CEP192, SLC24A3, PAN3, PQBP1, CHRNA10, PTPRE, KCTD12, RAPGEF6, DKC1, NSD3, RCL1, UGGT1, IL27, ELOVL5, POLB, RNF213, RSAD2, TANK, BRF2, MED12L, CREM, JAK2, IRF7, INKA1, RAB8B, SOD2, ENTPD1, MOB3C, PLXNA2, MMP25, CCNT2, ZNF668, PLEKHA4, LPAR3, SLC46A3, DAXX, GRK6, CCDC186, ZBTB21, SLC25A37, ASH1L, TRANK1, TMCO6, SUSD3, SLC13A5, IL1B, TRIP10, ZNF614, KMT2C, GNG4, FSCN1, ISG20, PSEN1, AKAP13, ADORA2B, HAS1, MED14, DCAF11, CPNE2, STAT1, KCNT1, LRRC63, SRGN, FCRL5, TAMALIN, RLF, PIAS3, PPIF, CDC42EP4, GADD45G, SLC6A9, PTGS2, FRAT1, ECE1, ANKRD12, ARRB2, NFKBIZ, KDM5C, TSPAN31, IL6, REL, SCNN1D, CBARP, INPP4A, OSCAR, TM6SF1, TMEM140, IL17RC, FAM110A, CYBB, GMEB2, MYLIP, FUT4, MAP4K4, CACHD1, STAT5B, TRIM38, PTPN6, CFB, PELI1, DDX3X, TPM4, PLBD1, TNIK, RPS9, SECTM1, TRIB1, STK40, AGO2, HDAC4, KDM8, NUB1, HSD17B1, PDP1, DDX17, PRR14L, SAMD4B, GSN, STEAP1, U2AF1L4, GRAMD1C, SRI, PARP9, PTPRJ, MGAM, VDR, CHD1, HOMEZ, IL1A, ADGRE1, TET2, DCUN1D3, AKIRIN2, TREML2, FDFT1, KTN1, IFNAR1, SRGAP2, ERF, TUFT1, SMG9, KYNU, GALNT11, GPR84, DEPDC5, PHACTR2, SPHK1, UBR4, PHLDB1, RAB20, GPR132, CUL4A, ITGAD, PKD2L2, SLC39A13, KLF4, GPR31, VAV1, EZH2, RFX5, DKK4, EPG5, DDX21, OLR1, UBE2B, ARHGAP15, SLC1A2, SEC24B, DUSP2, MX2, PTPRC, CLEC10A, RASA3, CFAP54, CLK3, CASS4, EIF4EBP3, TRAF1, THEMIS2, P2RY12, ASRGL1, FXYD5, LAMB3, MARCKS, ICAM3, WASHC4, ARID3A, NAB2, DYNLT4, SLC44A3, SFMBT1, MREG, TEX2, TAF4B, PIK3CG, COP1, SYS1, CLIC4, MAEA, CSRNP2, TNS3, IL18, IFITM3, SESN2, TSPAN32, IER3, MYCBP2, TRIM6, R3HCC1L, WDR55, PIAS1, UBE2J2, BCL2L12, EMP1, HLA-DMA, ZDHHC18, RASSF2, HELZ, RAB3GAP1, RAC2, ATXN7, ABHD13, TTC39C, SLC8B1, CD1E, EIF2AK2, MED13, CHST11, CD37, NCLN, PSMC3IP, PPM1D, TSR1, MED12, MEFV, TFB1M, RBM18, AGER, PTPN1, SPSB2, KMT5B, MNT, SH3PXD2B, TNFAIP2, TXNIP, GGT5, SWT1, SCARF1, PIM3, NFE2L3, FRMD4A, ASXL1, MEF2D, LYSMD1, ACTB, ARB2A, STRA8, EIF1, SLC71A1, CRLF2, FITM1, CD163, FGD3, STOML1, NR4A1, OVGP1, WAS, IFIT3, NF1, SOBP, TET3, STEAP2, MAP1B, AMPD3, AXDND1, KCNS1, PLEKHG6, SLIT3, MCEMP1, MAFG, VCPIP1, SAMSN1, NPC1, TACC3, CCL20, SH2D7, H3-5, NDFIP2, P2RY8, OSBPL2, AKNA, MTMR9, ATAD2B, DDIT3, SIRPB2, LTB, TBC1D10A, PSMB9, RAB8A, SDE2, DHX58, UAP1, RELT, NR1H2, IL18R1, TAGAP, MAFF, NIN, ARID5A, NAIP, TRIM8, SP110, SYTL3, PRKAA1, IDO1, TNFRSF18, SLC25A16, CHST15, MARCKSL1, CBX7, ICAM2, ANXA3, EDEM1, ELAPOR1, S100A12, JUN, RAB37, GZF1, TRAF2, RHOH, FMNL1, FRYL, ADAMTS8, PM20D2, ARHGAP23, ENKUR, SLC16A3, CD274, PLEC, UBN1, LPIN2, TP53I11, ABTB1, PNRC1, MEF2A, ZFAT, SLC20A1, GPR65, RBM43, TUBA4A, NOTCH1, CFAP69, SERPINB2, GRAMD4, BCL3, UBR1, ATP8B4, MVD, JARID2, STK17A, TPT1, LTF, CCDC136, KLRG2, USP25, SEMA4B, UPK3B, CCRL2, CSGALNACT2, GJB2, FDPS, USP42, ZSWIM4, IL12B, CALCOCO2, GLYR1, NAB1, SIPA1, HNRNPF, RNF19A, CDR2, RELA, IFI44, FBXL3, PIAS2, ARL4C, FEM1C, FGR, ALKBH1, PPP4C, SIRT1, GTPBP1, CA5B, ST6GALNAC2, PDXK, PSTPIP2, PIH1D1, CNOT7, NAIF1, TCN1, SYAP1, CYP3A5, ZBED1, PRSS36, ZFAND3, SCLY, TAP2, MAD2L2, MID1IP1, DAPP1, IFIT5, IRF1, PRAF2, TBL1X, VAT1L, MAP3K2, MLKL, SLC16A12, DNAH17, FLT1, CYLD, VEGFC, VWA3B, XDH, TMEM198, ITPKB, CAPN2, MARK2, ZBP1, COTL1, SIRPB1, CELSR2, HLX, PPP2R5A, AGAP2, AGTRAP, HSPA6, RIPK2, HDAC11, HS6ST1, CSF3, PCIF1, HLA-DQB2, DTX3L, BCAR3, TP53INP2, SERTAD1, RHBDF2, ESYT2, CTDSP1, CHI3L1, RNF19B, SLC22A1, SLC2A1, PDP2, CA9, RETREG3, CLIP1, IFI27, PARP11, MAX, ADORA2A, TIAM2, NLRC5, GNAT2, DDX39B, SCN4B, USP15, CCR5, CLEC4F, IFI35, CLEC1A, PRKAB1, SIK1, MDM2, SFN, UGCG, NLRC4, NCOR2, ADCY7, TTYH2, BST1, LRFN1, EMP3, MST1R, CDADC1, CD81, RILPL2, EFNB1, ADA2, TAB2, ZNF296, PTPN22, GPBP1, TAP1, NUPR1, ARHGAP4, USPL1, CDKN2D, FAM167B, IL23A, FOS, SAMD9, SLAMF1, ANKRD22, CCR1, SYNGR2, TNFSF10, LIF, DEFB1, CNN2, ZC3H12A, CHD9, SMPDL3B, SP140L, NAV1, H2AC25, RGS16, CSF2RB, TAF5L, PRKCD, SNAI1, RYR1, SLC44A2, SBNO2, PNP, TMEM158, TFPI2, AGMAT, KAT6A, EMB, SLC22A13, SLC16A6, CIITA, TNIP1, ABTB2, PBXIP1, MYSM1, OSCP1, C1RL, CLK1, H1-2, C4A, SERPIND1, HK2, SLCO3A1, MAML3, GCH1, HIVEP2, XKR8, AMPD2, STARD8, PHF12, UBALD2, CCL3, BTAF1, MIER2, EDN1, MAPKAPK3, MOCOS, PLLP, RXRA, KDM5A, MS4A8, DYSF, TARM1, ITFG2, CCL5, ALAS1, DOCK9, GLIPR1, IFIT1, ITGAV, IL13RA1, PRODH, INPP1, MAP3K5, TTR, TNFSF9, PWP2, SETD5, KSR1, IL17C, GPR146, JAML, SPTSSA, ALPK1, GAPT, BCAR1, RRP1, ACOD1, LILRA4, CSNK1G2, CYP2S1, IER5L, DCSTAMP, SKIL, MTMR7, ATP2A3, RFLNB, SRC, NAPSA, C3, RBBP6, JUNB, MARK3, TYK2, RGS2, XAF1, LAT2, PRKCQ, ZYX, P2RY1, B3GNT2, RUNX3, RAB3D, CCR3, CCND2, PDE4B, TMEM88, ZC3H12C, ITGA5, TNFRSF1A, PLEK, JAK3, PRKCB, GPR87, SYNE1, GRB2, AMMECR1, MOV10, CMYA5, RNF114, ADCY6, TSC22D3, CHERP, RYBP, INPP5K, INO80, SH3TC1, RARG, SKI, IFNAR2, KAT2B, SNN, RFX1, RNGTT, TARS1, RAMP2, FBXO38, GPAT4, SF3B1, PCYT1A, MYD88, MXD1, BIRC2, LITAF, ZSWIM7, MAML2, ATF4, POR, ABCA1, INSIG1, TENT2, CHSY1, CHD2, CDKN2AIP, MOB1A, STEAP3, ICOSLG, PECAM1, BCL2L15, DOK3, CD72, CNOT6L, CDHR5, DOCK4, STK4, UPP1, CCNJL, NYX, IL10RB, PLB1, OTOA, P2RY6, ALOX5AP, TSPO, SLC37A1, WDR37, TMEM150B, PARP10, GBP5, ITGA9, RBM27, IL1RAP, ATP13A2, ATG16L2, GDI1, PNKD, TMEM229B, HYAL1, SELP, FCAR, EHD1, LTBR, GANC, MECP2, TIRAP, KDM6B, TIMP1, ZC3H13, VASP, RALGDS, SP2, XCR1, FOSB, ST3GAL3, H3-3A, MMRN2, LAP3, HECA, MCL1, TUT7, JAK1, HIP1R, PARP3, STAT6, ATAD1, SUSD2, ABTB3, NFIX, ITGA2B, CLCN7, QRICH2, MS4A7, RBPJ, TNFAIP3, CABYR, PLEKHG3, HES1, PRR5, DAAM2, CPB2, GRK2, ZFC3H1, IL15, HEXIM1, USP18, KDM4A, BRAF, ITM2C, PTPN2, IKBKE, SUPT6H, NFKBID, SENP7, CHIC2, STAT5A, S100B, DDI2, CD1D, MIER3, HMGCR, MIER1, CA4, FAM111B, ARHGEF1, ZMIZ2, EFHD2, LRP4, XRN1, HCK, ARAP3, SLC35E1, SENP2, ZNF703, PHC2, IL18RAP, MXD4, TESK1, XRN2, ISG15, NFKB2, CBLN3, NAMPT, ADAM19, TPPP3, RNF166, ETS2, ABCA6, DNM2, PLXNA1, SQLE, FCER1G, ART5, RIN2, S100A9, AREG, PIK3R6, TMBIM1, FGD2, PLCG2, UBE2W, IGFLR1, CMPK2, ARID5B, ACSL5, HYAL2, RABGEF1, HIVEP3, ARHGEF2, MCF2L2, DMXL2, PLAC8, CD83, NCF4, FMR1, LYST, CLEC4E, SDS, FLCN, SLC26A11, METRNL, CSRNP1, HERC1, PARM1, TLR9, MS4A3, B3GNT3, MPZL1, RGS14, ARRDC2, BTG2, G0S2, BCOR, RARA, PIK3R4, TLE3, INHBA, AP5Z1, CRISPLD2, PGA5, SH2B2, EGR1, FUS, CD53, BAG2, RUBCNL, ELF1, UBE2L6, STOML3, TATDN2, RAB27A, RASGRP2, ZFP36, SIDT2, CAPN14, PPP1R3B, BCR
